Source: Rummagene, which extracts columns of genes from supplementary tables. Genes are given as human symbols even where the study used another organism, and not in the table's order.

Genes (160): ABCA4, ABLIM2, ACACB, ACSM1, ADAM12, AGK, ALDH18A1, ALDH7A1, ALOX12B, AMPH, APBA1, APC, ASIC2, BBOX1, BCO1, BDKRB2, BMPR1B, CACNA1A, CACNA1C, CACNA2D1, CACNA2D3, CACNG2, CDH4, CELA2B, CHRM3, CIITA, CNTN1, CNTNAP2, COL4A1, COL4A2, COL4A3, COX7B2, CREB3L2, CREB5, CSGALNACT1, CTNNA2, CTNNA3, CYTH4, DAB1, DAO, DAPK1, DCTD, DGKI, DNM1, DSE, EFNA5, EIF1AX, EPHB1, EPHB2, FGF12, FHIT, GALNT13, GALNT17, GCLC, GCNT1, GDE1, GFPT1, GGH, GJA5, GMDS, GRIA1, GRIA4, GRID1, GRID2, GRIK4, GUCY1A1, H4C3, HCK, HDAC11, HDAC9, HK2, HLA-A, HLA-C, HLA-DRA, HPSE2, HS3ST2, HSPA1L, ITGA1, ITGB5, KCNB1, LAMA1, LAMA2, LHPP, LPAR1, LPAR3, LSS, LTBP1, MAGI1, MAGI2, MAP2K6, MAP2K7, MAPK10, MAPK4, MCM7, MGST3, MICB, MTHFD1L, MYH11, MYT1, NEDD4, NFKBIB, NLGN1, NOTCH4, NPFFR2, NRG1, NRXN1, NTN1, OPRM1, OR2H1, OR4L1, OR51B4, PARP4, PARVA, PDE4D, PDE7B, PDE8A, PDGFD, PIP5K1B, PLCB1, PLXNA2, POLR1B, PPP2R2B, PRKCB, PRKCE, PRKG1, PRKN, PSMD1, PTGER3, PTK2B, PTPRC, RAD23B, RERE, ROBO1, RPS6KA2, RXRG, SDC2, SEMA3A, SEMA6A, SLC1A2, SLIT3, SRGAP3, SRP54, ST3GAL1, ST6GALNAC3, STAM2, STX6, SV2C, TAF6L, TAP1, TAP2, TJP2, TLN2, TNFSF10, TNKS, UBE2D4, VAMP1, WNT11, WT1, XYLB, XYLT1
Column: pgen.1001131.s004.xls-Sheet1-Unnamed_1
Caption: To further evaluate the performance of the proposed statistic , in Table 7 and **Table S4**  P-value for testing interaction calculated by TIH, PLINK and logistic regression using genotype coding.(0.10 MB XLS)  Click here for additional data file

Genes (158): ABCA1, ABCC4, ABLIM1, ACOT7, ADAM12, ALLC, APP, ARHGEF3, ARNT2, ASIC2, ASPH, ATIC, ATP2B1, ATP6V1C1, BBOX1, C1S, CACNA1A, CACNA1C, CACNG3, CAMK2D, CAV1, CBLB, CDH4, CHIA, CHRM3, CNTNAP2, COL4A1, COX10, CPT1A, CREB3L2, CSGALNACT2, CTNNA2, CTNNA3, DAPK1, DGKB, DGKD, DMD, DOCK1, DPYD, EDNRA, EFNA5, EI24, ELP1, ERBB4, FARS2, FECH, FER, FGF12, FGF20, FHIT, FMO2, FOXO1, GABBR2, GABRG3, GALNT10, GJA5, GLS2, GNA13, GNA14, GP6, GRB2, GRID1, GRID2, GRIK4, GRIN3A, GRIP1, GRM7, HK1, HLA-C, HLA-DPA1, HLA-DRA, HLA-DRB4, HPSE2, HSPA1L, IGF1, IGF1R, IL7, INPP4B, IQGAP2, ITGA11, ITPR1, ITPR2, ITPR3, KCNIP3, KRT71, LAMA5, LEPR, LGMN, LHPP, LIPC, LTBP1, LYN, MAGI1, MAP2K6, MAPK10, MAPK4, ME1, MICB, MYH11, MYH13, NCK2, NCOA4, NCOR2, NDUFA11, NEDD4, NOTCH4, NRG1, NRG3, NRXN1, NRXN3, NTNG1, NTRK2, NUDT9, OR2D3, ORC3, PDE11A, PDE1A, PDE3A, PDE3B, PDE4D, PIK3R1, PIKFYVE, PLXNC1, PPP2R1A, PRICKLE2, PRKCE, PRKCH, PRKN, PRLR, PTPRN2, PTPRR, RARB, ROBO2, RPS6KA2, RYR2, RYR3, SEMA3A, SEMA5A, SEMA5B, SHC4, SLC1A2, SMAD3, SRGAP1, STAM2, SYMPK, TAP2, TBXAS1, TCF7L1, THRB, TNS1, UBE2Q2, UBE3B, UCK2, ULK1, UST, VAV3, XYLT1, ZBTB16
Column: pgen.1001131.s004.xls-Sheet1-Unnamed_4

Genes (31): ALDH7A1, ATR, CD86, CNTNAP2, CTNNA3, DCTD, EIF1AX, GALNT13, GDE1, GRID1, GRID2, HLA-C, HLA-DRA, HSPA1L, LSS, LTBP1, MAPK4, MICB, NOTCH4, OPRM1, PAFAH2, PARVA, PDE8A, PPP2R2B, PRPF31, PSMD1, RAD23B, RPS6KA2, STAM2, STX6, XYLT1
Column: pgen.1001131.s001.xls-Sheet1-Unnamed_3
Caption: interactions with FDR<0.001, which roughly corresponds to the P-value <, in two independent studies (**Table S1**)  A total of 44 pairs of SNPs showing significant interaction with FDR less than 0.001 in two independent studies.(0.04 MB XLS)  Click here for additional data file

Genes (32): CAV1, CDH4, DMD, FGF20, FHIT, FMO2, GRID2, GRM7, GUCY2D, HLA-C, HLA-DPA1, HLA-DRA, HSPA1L, IGF1, INPP4B, LAMA1, LEPR, LHPP, MICB, NEDD4, NOTCH4, NTNG1, OR2D3, PDE11A, PRKCE, PRKN, PTPRR, RAPGEF1, ROBO2, TIAM2, TIMP2, VAV3
Column: pgen.1001131.s001.xls-Sheet1-Unnamed_8

Genes (152): ABCA4, ABLIM2, ACACB, ACSM1, ADAM12, AGK, ALDH18A1, ALDH7A1, ALOX12B, AMPH, APBA1, APC, ASIC2, BBOX1, BCO1, BDKRB2, BMPR1B, CACNA1A, CACNA1C, CACNA2D1, CACNA2D3, CACNG2, CBS, CD47, CDH4, CHRM3, CIITA, CNTN1, COL4A1, COL4A2, COL4A3, COX7B2, CREB3L2, CREB5, CSGALNACT1, CTNNA2, CTNNA3, CYTH4, DAB1, DAO, DAPK1, DGKI, DNM1, DSE, EFNA5, EPHB1, EPHB2, EXT1, FGF12, FHIT, GALNT13, GALNT17, GCLC, GCNT1, GFPT1, GGH, GJA5, GMDS, GNG12, GRIA1, GRIA4, GRID2, GRIK1, GRIK4, GRIN2A, GUCY1A1, H4C3, HCK, HDAC11, HDAC9, HK2, HLA-A, HLA-DRA, HPSE2, HS3ST2, IGF1R, ITGA1, ITGB5, KCNB1, LAMA1, LAMA2, LHPP, LPAR1, LPAR3, LTBP1, MAGI1, MAGI2, MAML3, MAP2K6, MAP2K7, MAPK10, MCM7, MGST3, MTHFD1L, MYH11, MYT1, NEDD4, NFKBIB, NLGN1, NOTCH4, NPFFR2, NRG1, NRG3, NRXN1, NRXN3, NTN1, OR2H1, OR4L1, OR51B4, PARP4, PDE4D, PDE7B, PDGFD, PIP5K1B, PLCB1, PLXNA2, POLR1B, PPP2R1A, PRKCB, PRKCE, PRKG1, PRKN, PTGER3, PTK2B, PTPRC, RERE, ROBO1, RXRG, SDC2, SEMA3A, SEMA6A, SLC1A2, SLIT3, SRGAP3, SRP54, ST3GAL1, ST6GALNAC3, SV2C, TAF4, TAF6L, TAP1, TAP2, TJP2, TLN2, TNFSF10, TNKS, TNS1, UBE2D4, VAMP1, WNT11, WT1, XYLB
Column: pgen.1001131.s002.xls-Sheet1-Unnamed_1
Caption: of SNPs with FDR less than 0.003 in the two studies is listed in **Table S2**  A total of 211 pairs of interacted SNPs with FDR less than 0.003 in at two studies.(0.07 MB XLS)  Click here for additional data file

Genes (158): ABCA1, ABCC4, ABLIM1, ACOT7, ADAM12, ALLC, AOX1, APP, ARHGEF3, ARNT2, ASIC2, ASPH, ATIC, ATP2B1, ATP6V1C1, BBOX1, C1S, CACNA1A, CACNA1C, CACNG3, CAMK2D, CBLB, CDH4, CHIA, CHRM3, CNTNAP2, COL4A1, COX10, CPT1A, CREB3L2, CSGALNACT2, CTNNA2, CTNNA3, DAPK1, DGKB, DGKD, DOCK1, DPYD, EDNRA, EFNA5, EI24, ELP1, ERBB4, FARS2, FECH, FER, FGF12, FGF20, FHIT, FMO2, FOXO1, GABBR2, GABRB2, GABRG3, GALNT10, GALNT13, GJA5, GLS2, GNA13, GNA14, GP6, GRB2, GRID1, GRIK4, GRIN3A, GRIP1, GRM7, HK1, HLA-DRA, HLA-DRB4, HPSE2, HS6ST3, HSPA1L, IGF1R, IL7, IQGAP2, ITGA11, ITPR1, ITPR2, ITPR3, KCNIP3, KRT71, LAMA5, LGMN, LHPP, LIPC, LRRC4C, LTBP1, LYN, MAGI1, MAP2K6, MAPK10, MAPK4, ME1, MICB, MYH11, MYH13, NCK2, NCOA4, NCOR2, NDUFA11, NLGN1, NOTCH4, NRG1, NRG3, NRXN1, NRXN3, NTNG1, NTRK2, NUDT9, ORC3, PDE1A, PDE3A, PDE3B, PDE4D, PIK3R1, PIKFYVE, PLXNC1, PPP2R1A, PRICKLE2, PRKCE, PRKCH, PRKN, PRLR, PTK2B, PTPRN2, RAPGEF4, RARB, RASGRF2, RPS6KA2, RYR2, RYR3, SEMA3A, SEMA5A, SEMA5B, SHC3, SHC4, SLC1A2, SLIT3, SMAD3, SRGAP1, STAM2, SYMPK, TAP2, TBXAS1, TCF7L1, THRB, TNKS, TNS1, UBE2Q2, UBE3B, UCK2, UGT1A10, ULK1, UST, VAPA, XYLT1, ZBTB16
Column: pgen.1001131.s002.xls-Sheet1-Unnamed_4

Genes (175): ABCA4, ABLIM2, ACACB, ACSM1, ADAM12, AGK, ALDH18A1, ALDH7A1, ALOX12B, AMPH, APBA1, APC, ASIC2, ATR, BBOX1, BCO1, BDKRB2, BMPR1B, CACNA1A, CACNA1C, CACNA2D1, CACNA2D3, CACNG2, CBS, CD47, CD86, CDH4, CELA2B, CHRM3, CIITA, CNTN1, CNTNAP2, COL4A1, COL4A2, COL4A3, COX7B2, CREB3L2, CREB5, CSGALNACT1, CTNNA2, CTNNA3, CYTH4, DAB1, DAO, DAPK1, DCTD, DGKI, DNM1, DSE, EFNA5, EIF1AX, EPHB1, EPHB2, EXT1, FGF12, FHIT, GALNT13, GALNT17, GCLC, GCNT1, GDE1, GFPT1, GGH, GJA5, GMDS, GNG12, GRIA1, GRIA4, GRID1, GRID2, GRIK1, GRIK4, GRIN2A, GUCY1A1, H4C3, HCK, HDAC11, HDAC9, HK2, HLA-A, HLA-C, HLA-DRA, HPSE2, HS3ST2, HSPA1L, IGF1R, ITGA1, ITGB5, KCNB1, LAMA1, LAMA2, LHPP, LPAR1, LPAR3, LSS, LTBP1, MAGI1, MAGI2, MAP2K6, MAP2K7, MAPK10, MAPK4, MCM7, MGST3, MICB, MTHFD1L, MYH11, MYT1, NEDD4, NFKBIB, NLGN1, NOTCH4, NPFFR2, NRG1, NRG3, NRXN1, NRXN3, NTN1, OPRM1, OR2H1, OR4L1, OR51B4, PAFAH2, PARP4, PARVA, PDE4D, PDE7B, PDE8A, PDGFD, PIP5K1B, PLCB1, PLXNA2, POLR1B, PPP2R1A, PPP2R2B, PRKCB, PRKCE, PRKG1, PRKN, PSMD1, PTGER3, PTK2B, PTPRC, RAD23B, RERE, ROBO1, RPS6KA2, RXRG, SDC2, SEMA3A, SEMA6A, SLC1A2, SLIT3, SRGAP3, SRP54, ST3GAL1, ST6GALNAC3, STAM2, STX6, SV2C, TAF4, TAF6L, TAP1, TAP2, TJP2, TLN2, TNFSF10, TNKS, TNS1, UBE2D4, VAMP1, WNT11, WT1, XYLB, XYLT1
Column: pgen.1001131.s003.xls-Sheet1-Unnamed_3
Caption: we showed in Table 6 the 20 top pairs of interacting SNPs and in **Table S3**  P-values for testing association of single SNP and interaction between two SNPs.(0.08 MB XLS)  Click here for additional data file

Genes (173): ABCA1, ABCC4, ABLIM1, ACOT7, ADAM12, ALLC, AOX1, APP, ARHGEF3, ARNT2, ASIC2, ASPH, ATIC, ATP2B1, ATP6V1C1, BBOX1, C1S, CACNA1A, CACNA1C, CACNG3, CAMK2D, CAV1, CBLB, CDH4, CHIA, CHRM3, CNTNAP2, COL4A1, COX10, CPT1A, CREB3L2, CSGALNACT2, CTNNA2, CTNNA3, DAPK1, DGKB, DGKD, DMD, DOCK1, DPYD, EDNRA, EFNA5, EI24, ELP1, ERBB4, FARS2, FECH, FER, FGF12, FGF20, FHIT, FMO2, FOXO1, GABBR2, GABRB2, GABRG3, GALNT10, GALNT13, GJA5, GLS2, GNA13, GNA14, GP6, GRB2, GRID1, GRID2, GRIK4, GRIN3A, GRIP1, GRM7, GUCY2D, HK1, HLA-C, HLA-DPA1, HLA-DRA, HLA-DRB4, HPSE2, HSPA1L, IGF1, IGF1R, IL7, INPP4B, IQGAP2, ITGA11, ITPR1, ITPR2, ITPR3, KCNIP3, KRT71, LAMA1, LAMA5, LEPR, LGMN, LHPP, LIPC, LRRC4C, LTBP1, LYN, MAGI1, MAP2K6, MAPK10, MAPK4, ME1, MICB, MYH11, MYH13, NCK2, NCOA4, NCOR2, NDUFA11, NEDD4, NLGN1, NOTCH4, NRG1, NRG3, NRXN1, NRXN3, NTNG1, NTRK2, NUDT9, OR2D3, ORC3, PDE11A, PDE1A, PDE3A, PDE3B, PDE4D, PIK3R1, PIKFYVE, PLXNC1, PPP2R1A, PRICKLE2, PRKCE, PRKCH, PRKN, PRLR, PTK2B, PTPRN2, PTPRR, RAPGEF1, RARB, ROBO2, RPS6KA2, RYR2, RYR3, SEMA3A, SEMA5A, SEMA5B, SHC3, SHC4, SLC1A2, SLIT3, SMAD3, SRGAP1, STAM2, SYMPK, TAP2, TBXAS1, TCF7L1, THRB, TIAM2, TIMP2, TNKS, TNS1, UBE2Q2, UBE3B, UCK2, ULK1, UST, VAPA, VAV3, XYLT1, ZBTB16
Column: pgen.1001131.s003.xls-Sheet1-Unnamed_8

Paper: PMC2944798
